Paper: PMC13681558
Source: Rummagene, which extracts columns of genes from supplementary tables. Genes are given as human symbols even where the study used another organism, and not in the table's order.

Column: mmc1.xlsx-Table_S42-Table_S42_Significantly_differentially_expressed_genes_in_BEAS-2B_cells_between_irradiation_vs_control_groups
Genes (1341): A4GALT, AASS, ABCA1, ABCA12, ABCA5, ABCA8, ABCB9, ABCC1, ABCC3, ABI3BP, ABTB2, ABTB3, ACAA2, ACER2, ACHE, ACKR3, ACSL5, ACSS1, ACTA2, ACYP1, ADA, ADAM19, ADAMTS14, ADAMTS15, ADAMTS7, ADARB1, ADCY7, ADRB2, AEN, AFAP1L1, AGTRAP, AHI1, AHNAK2, AK1, AK5, AKR1B10, AKR1C3, ALDH1A3, ALDH1L2, ALDH2, ALDH3A1, ALDOC, ALMS1, ALOX5AP, ALS2CL, AMDHD2, AMH, AMPD3, AMZ2, ANGPTL2, ANGPTL4, ANK1, ANK2, ANKRA2, ANKRD2, ANKRD29, ANKRD33B, ANKRD36, ANKRD36B, ANKRD37, ANKRD44, ANP32E, ANXA4, ANXA8, AP1S2, APLP1, APOBEC3C, APOBEC3G, APOBEC3H, APOE, APOLD1, AQP11, ARAP1, AREG, ARFGAP1, ARHGAP11A, ARHGAP19, ARHGAP22, ARHGAP27, ARHGAP28, ARHGAP30, ARHGAP33, ARHGEF3, ARID3A, ARL4C, ARL6, ARRB1, ARRDC4, ARSA, ARSI, ARVCF, ASPA, ASPM, ASPNAT, ASRGL1, ASTE1, ASTN2, ATAD2B, ATAD5, ATF3, ATF7IP2, ATG4C, ATP6V0A1, ATP8B4, ATP9A, AURKB, AVPI1, B3GALT2, B3GLCT, BACH2, BAIAP2L1, BAK1, BARD1, BAX, BBC3, BCAS4, BCHE, BCL2, BCL2L1, BCL6, BCL7A, BCL9L, BDKRB2, BIRC3, BLACAT1, BLCAP, BLM, BLOC1S2, BMAL2, BMF, BRCA1, BRCA2, BRIP1, BRME1, BST2, BTBD19, BTBD2, BTG2, BUB1B, C11orf87, C18orf54, C1QL4, C1QTNF1, C1QTNF2, C1QTNF6, C1orf226, C21orf58, C22orf23, C2CD5, C2orf69, C3, C4orf46, C5, CA13, CABYR, CADM4, CAMK2A, CAMK4, CAND2, CAPN1, CAPS2, CARD11, CARNS1, CASZ1, CATSPER1, CAVIN2, CAVIN4, CBARP, CBR3, CCDC122, CCDC126, CCDC138, CCDC15, CCDC150, CCDC17, CCDC171, CCDC51, CCDC77, CCDC88A, CCDC90B, CCDC9B, CCL5, CCNA2, CCND1, CCNE2, CCNF, CCNG1, CCNG2, CCP110, CCPG1, CCS, CD14, CD200, CD44, CD70, CD82, CDC42BPG, CDC7, CDH10, CDH3, CDH5, CDIP1, CDK1, CDK18, CDKN1A, CDKN2C, CDKN2D, CEACAM1, CEL, CENPA, CENPC, CENPE, CENPI, CENPK, CEP128, CEP135, CEP152, CEP162, CEP170B, CEP295, CEP44, CEP78, CEP97, CERCAM, CERS4, CES2, CES3, CFAP184, CFAP251, CFAP300, CFAP74, CGNL1, CHD1, CHD9NB, CHML, CHPF, CHRM3, CHRNA5, CHST11, CHST2, CHST7, CIP2A, CITED4, CKAP2L, CLBA1, CLCA2, CLCN5, CLDN1, CLDN11, CLEC2B, CLIP2, CLSPN, CMBL, CMTM1, CNIH2, CNTLN, CNTRL, COBL, COL14A1, COL16A1, COL27A1, COL3A1, COL6A1, COL7A1, COMMD2, COQ7, COQ8A, CORO2B, COTL1, COX20, CPED1, CPM, CPNE5, CRACD, CRACDL, CREBZF, CRHBP, CRISPLD2, CRLF3, CRYAB, CRYBG1, CRYBG2, CSAD, CSF1, CSF2RB, CSKMT, CSMD3, CSPG5, CSRP2, CSTA, CTCF, CXCR2, CYBA, CYFIP2, CYGB, CYP27C1, CYP2S1, CYRIA, CYSRT1, DBF4, DCDC2, DCLK1, DCN, DCP1B, DDB2, DDIT3, DDIT4, DENND1B, DENND2D, DEPDC1B, DGKA, DHFR, DHRS13, DHRS2, DHRS3, DHX58, DIAPH2, DIO2, DKK1, DLGAP5, DLK2, DMBT1, DMTF1, DMXL1, DNA2, DNAI3, DNAI4, DNAJB2, DNAJC12, DOCK11, DOCK6, DPY19L2, DPYSL3, DRAM1, DRAXIN, DTNA, DTX4, DUSP1, DUSP10, DUSP4, DUT, E2F5, E2F8, EBI3, ECT2, EDA2R, EDN2, EEIG2, EFEMP2, EFNB1, EGR3, EI24, EIF4A1, ELAPOR1, ELFN2, EMB, EML2, EML5, EML6, ENG, ENPP1, ENTPD1, EPAS1, EPHA2, EPM2A, EPN3, EPPK1, EPS8L2, ERCC6L, ERCC6L2, EREG, ESCO2, ESPL1, ESRRA, ETFDH, ETV5, ETV6, ETV7, EVPL, EXO1, EYA1, EZH2, F2RL2, FA2H, FAAP20, FABP3, FAM111A, FAM111B, FAM135A, FAM13C, FAM161A, FAM167A, FAM171A1, FAM20C, FAM217B, FAM241A, FAM76A, FAM76B, FAM89A, FANCB, FANCI, FAR2, FAS, FAXDC2, FBLIM1, FBXL14, FBXO2, FBXO22, FBXO32, FBXO41, FBXO44, FBXO5, FCMR, FDXR, FER, FHL2, FLG, FLG2, FLI1, FLNC, FLYWCH1, FMO4, FNIP2, FOLR3, FOSB, FOXL1, FOXL2, FOXO6, FRMD8, FSCN1, FSD1L, FUCA1, G0S2, GABBR2, GABPA, GABPB1, GABPB2, GABRQ, GAD1, GADD45A, GAL3ST4, GALE, GALNT16, GALNT18, GALNT5, GAMT, GAS2L3, GAS6, GASK1B, GATA6, GCA, GDF15, GDNF, GDPD5, GEN1, GJA3, GJA5, GLYATL1, GNA15, GNB4, GNG2, GNG4, GNG7, GNRH1, GPATCH11, GPC1, GPC6, GPR137C, GPRC5A, GPX1, GPX3, GRAMD1A, GRAMD1B, GRAMD2A, GRAMD4, GREB1, GREM1, GRHL3, GRINA, GSS, GTF2A1, GTSE1, GUCY1A2, GULP1, H1-0, H2AC11, H2AC13, H2AX, H2BC11, H2BC21, H2BC4, H2BC5, HACE1, HAP1, HAS3, HAUS2, HCN2, HCN4, HDAC5, HDAC9, HELB, HELLS, HES2, HHAT, HIC1, HIP1R, HIRIP3, HJURP, HLF, HMCN2, HMGB2, HMGB3, HMGCL, HOGA1, HOXA1, HPGD, HPSE, HRK, HRNR, HSPA12A, HSPG2, HYCC2, ICAM1, ID3, IDUA, IFFO2, IFI27, IFIT1, IFIT2, IFIT3, IFT56, IFT80, IGFBP2, IGFBP3, IGFBP4, IGFBP5, IGFBP7, IKBKE, IKZF2, IL11, IL15RA, IL18BP, IL1A, IL1B, IL24, IL32, IL34, IL4R, IL6, IL7R, IMMP2L, IMPA2, INA, INAFM2, INCENP, ING3, INKA2, INO80D, INPP5D, INPP5J, INSYN1, INSYN2A, INSYN2B, INTS6L, IP6K3, IQANK1, IQSEC2, IRAK2, IRF9, ISG15, ISOC1, ISYNA1, ITGA1, ITGA2, ITGA3, ITGB3, ITGB5, ITIH3, ITPKC, JAG2, JAM3, JCAD, JMJD4, KANK1, KANK3, KANSL1L, KAT6B, KATNAL1, KBTBD8, KCNAB3, KCNC4, KCNG1, KCNH7, KCNJ12, KCNK6, KCNN4, KCTD11, KDM4B, KDM7A, KDM8, KHDRBS3, KIAA0586, KIAA1328, KIAA1755, KICS2, KIF11, KIF14, KIF15, KIF16B, KIF17, KIF18B, KIF20B, KIF23, KIFAP3, KIFC1, KITLG, KLF4, KLHDC8B, KLHL2, KLHL30, KLHL4, KLLN, KNL1, KNTC1, KRABD3, KRT15, KRT18, KRT19, KRT34, KRT7, KRT8, KRTAP2-3, KRTCAP2, KSR1, LACC1, LAMB3, LAMC2, LAPTM5, LCE1F, LEPR, LIMD2, LIN7A, LITAF, LMNA, LMNB1, LMOD1, LNPK, LOC128125822, LONRF1, LPAR4, LPIN3, LPXN, LRATD1, LRATD2, LRP1, LRP10, LRP4, LRP5, LRRC17, LRRCC1, LTBP2, LTBP3, LTBR, LUM, LYNX1, LYRM9, MAD1L1, MAGI3, MAL2, MAMDC2, MAN1A1, MANBA, MANEA, MAP1LC3A, MAP2, MAP2K3, MAP2K6, MAP3K21, MAPK11, MAPKBP1, MARCHF1, MARCHF2, MARCHF4, MARK4, MAST4, MBP, MCAM, MCC, MCM8, MCTP1, MDM2, MEAK7, MEDAG, MELK, MERTK, METTL18, METTL27, METTL4, MGST2, MIB2, MICAL2, MICALL1, MIMS2, MINDY2, MIS18BP1, MKI67, MKNK2, MLLT11, MLPH, MLYCD, MME, MMP1, MMP14, MMP19, MMS22L, MMUT, MNS1, MOB3A, MOK, MPHOSPH9, MR1, MRAS, MRGPRF, MRM1, MT1E, MT2A, MTCP1, MTMR11, MTMR7, MUC2, MVB12B, MX2, MXD3, MYB, MYEOV, MYO18B, MYOZ1, MYPN, MZT1, N4BP2, NACC2, NADSYN1, NANOS1, NATD1, NAV3, NCAM2, NCAPG, NCAPG2, NCAPH, NCKAP5, NCOR2, NDRG1, NEB, NECAB1, NECTIN4, NEDD1, NEDD9, NEK1, NEK3, NFASC, NFKB2, NFKBIA, NFKBIE, NFYA, NGEF, NGF, NGFR, NHS, NIBAN2, NICOL1, NINJ1, NIPAL4, NKTR, NKX2-5, NLRP1, NLRP10, NME3, NOL4L, NOPCHAP1, NOSTRIN, NOTCH1, NOTCH3, NPAS2, NPAT, NPDC1, NPIPB2, NPPB, NR0B1, NR1D1, NR2C2, NR4A1, NRG1, NSG1, NSMF, NT5E, NTN1, NTNG2, NTPCR, NUAK2, NUDT18, NUF2, NUP62CL, NXN, NYNRIN, OAS2, OASL, ODF2L, OPLAH, ORAI3, OSBP2, OSBPL7, OXCT1, P2RY1, P3H2, PADI1, PADI3, PADI4, PAG1, PAPPA, PAQR7, PARD3B, PARD6G, PARP10, PARP11, PARP2, PARP3, PASK, PAXIP1, PBLD, PBRM1, PCBP4, PCDH1, PCDH9, PCDHGC5, PCLAF, PCOLCE2, PDE2A, PDE4B, PDE6G, PDGFA, PDLIM4, PEAR1, PEG10, PER2, PER3, PERP, PFKFB4, PFKP, PGBD1, PGF, PGM2L1, PGPEP1, PHETA1, PHGDH, PHIP, PHLDA3, PHLDB3, PHPT1, PHYHIP, PIDD1, PIF1, PIGBOS1, PIK3IP1, PILRB, PKDCC, PKNOX1, PLAT, PLCD1, PLCD3, PLCE1, PLCL2, PLCXD2, PLD6, PLEKHB1, PLEKHF1, PLEKHG1, PLEKHG4B, PLEKHG7, PLEKHH2, PLIN4, PLK2, PLK3, PLK4, PLOD1, PLPP4, PLPPR4, PLXNA2, PLXNB2, PLXNB3, PMEPA1, PNISR, PNPO, PODXL, PODXL2, POGLUT3, POLA1, POLD3, POMGNT1, PORCN, POSTN, POU6F1, PPFIBP1, PPIP5K2, PPM1D, PPM1J, PPM1L, PPME1, PPP1R3C, PPP2R5B, PRAG1, PRC1, PRDM1, PRDM8, PRELP, PRICKLE2, PRICKLE3, PRKCZ, PRKD1, PRKD2, PRKD3, PROCR, PRODH, PRR19, PRR36, PRR5, PRR7, PRRT3, PRRX2, PRSS12, PSG1, PSG3, PSG5, PSG8, PSTPIP2, PTCHD4, PTGES, PTK6, PTN, PTP4A1, PTPRB, PTPRE, PTPRQ, PTPRR, PTPRS, PTPRU, PTX3, PWWP2B, PXMP4, PYROXD1, QTMAN, RAB36, RAB3D, RAB3IP, RAB7B, RAC2, RAD21, RAD51AP1, RAI2, RAP1GAP2, RAP2B, RAPGEF3, RAPGEFL1, RARRES2, RASEF, RASGRP3, RBBP8, RBM38, RBP7, RBPMS2, RCBTB2, REEP1, REEP2, RELB, RETSAT, RGS14, RGS17, RGS20, RHBDF2, RHBDL3, RHOB, RHOD, RILP, RIN1, RINL, RIPK4, RMDN2, RNF168, RNF19B, RNF227, ROBO4, ROPN1L, ROR1, RP2, RPGR, RPS27L, RPS6KL1, RRAD, RRM2, RRM2B, RTKN2, RTL5, RUFY2, RUNX3, RUSC2, S100A2, S1PR1, S1PR3, SACK1H, SANBR, SAP30, SARDH, SARM1, SASS6, SAT1, SAXO6, SCAI, SCAMP5, SCARB1, SCN3B, SCN4B, SCN9A, SCNN1A, SCRIB, SCYL3, SDC1, SDC4, SDSL, SEC14L2, SELENBP1, SELENOM, SELENOW, SEMA3A, SEMA3B, SEMA3D, SEMA3E, SEMA3F, SEMA6C, SEMA7A, SENP7, SEPTIN9, SERINC2, SERPINB2, SERPINB5, SERPINB7, SERPINE1, SESN1, SESN2, SESTD1, SETBP1, SEZ6L2, SGK1, SGO1, SH2D2A, SH2D5, SH3GL3, SH3RF3, SHANK3, SHC1, SHC4, SHCBP1, SHLD3, SHOX2, SHROOM3, SIAE, SIDT2, SIL1, SIM1, SIPA1L3, SIRPA, SKA1, SKA3, SLC12A2, SLC12A4, SLC16A12, SLC16A3, SLC16A5, SLC16A6, SLC16A7, SLC1A3, SLC22A23, SLC25A27, SLC25A40, SLC25A45, SLC25A53, SLC27A1, SLC27A2, SLC27A5, SLC28A3, SLC2A13, SLC35C1, SLC35E4, SLC35G2, SLC36A4, SLC37A2, SLC38A4, SLC39A8, SLC3A2, SLC43A2, SLC45A1, SLC46A1, SLC48A1, SLC4A11, SLC52A1, SLC6A9, SLC7A5, SLC8A1, SLC9A1, SLCO4C1, SLF2, SLFN5, SLIT3, SMC2, SMC3, SMC4, SMIM10, SMOC1, SMOX, SMPDL3A, SNAI2, SNAI3, SNCG, SNPH, SNRNP48, SNTB1, SOAT2, SOCS2, SORBS1, SORBS2, SORCS2, SORL1, SOX4, SOX7, SP4, SPATA13, SPATA18, SPATA7, SPC24, SPC25, SPIN4, SPINT1, SPOCK3, SPRED3, SREK1, SRGAP3, ST6GAL1, ST6GALNAC5, STAG1, STAT4, STC1, STIL, STING1, STK10, STK17A, STMN3, STON2, STOX1, STS, STX1A, STX2, STYXL1, SUGCT, SULF2, SUSD2, SUSD6, SVIL, SVIP, SYNE2, SYNGR2, SYT12, SYTL1, TANC1, TAP1, TBC1D16, TBC1D2, TBC1D31, TBC1D8, TBX3, TCAF2, TCF19, TCF4, TCP11L2, TEX30, TFEB, TFPI, TFPI2, TGFA, TGM2, THBD, THNSL2, THOC1, THSD1, TICRR, TIGAR, TIGD1, TIMP4, TINAGL1, TLCD1, TLR6, TM9SF1, TMEM120B, TMEM143, TMEM158, TMEM171, TMEM178B, TMEM187, TMEM200A, TMEM217, TMEM40, TMEM52, TMEM63B, TMEM81, TMEM8B, TMPO, TMT1B, TNFAIP3, TNFRSF10A, TNFRSF10B, TNFRSF10D, TNFRSF14, TNFRSF19, TNFRSF1B, TNFRSF21, TNFRSF8, TNFRSF9, TNFSF15, TNFSF9, TNIP1, TNXB, TOB1, TOM1L2, TOX2, TP53I3, TP53INP1, TPCN1, TPM2, TRAF1, TRAF4, TRANK1, TRAPPC6A, TRDMT1, TREM2, TRIAP1, TRIM2, TRIM22, TRIM35, TRIM36, TRIM47, TRIM55, TRIM59, TRIM6, TRIM8, TRIML2, TRIP6, TRPC3, TRPM3, TSEN15, TSKU, TSPAN1, TSPAN10, TSPAN14, TSPAN33, TSPAN9, TTC32, TTC7A, TTF2, TTLL7, TTYH3, TUBA4A, TUBD1, TUBE1, TUBGCP3, TXNDC16, TXNIP, TYSND1, UBE2T, UCN2, UCP2, ULBP1, ULK2, UNC13A, UPF3B, UQCC3, URB1, USH1G, USP1, USP2, USP20, USP49, UTP23, VASH2, VCAN, VCPKMT, VMAC, VPS37D, VSIG10, VSIG10L, VSTM2L, VTN, VWCE, WDR17, WHRN, WNT4, XDH, XKR3, XPC, YBX3, YPEL1, YPEL2, YPEL3, ZC2HC1C, ZC4H2, ZDHHC1, ZFPM1, ZMAT3, ZNF184, ZNF234, ZNF235, ZNF275, ZNF280C, ZNF300, ZNF319, ZNF337, ZNF345, ZNF385A, ZNF385B, ZNF446, ZNF449, ZNF469, ZNF561, ZNF566, ZNF581, ZNF624, ZNF684, ZNF75D, ZNF79, ZNF804A, ZNFX1, ZP1, ZP3, ZSCAN31, ZWINT

Column: mmc1.xlsx-Table_S43-Table_S43_Significantly_differentially_expressed_genes_in_BEAS-2B_cells_between_between_inosine_treatment_vs_irradiation_groups
Genes (362): ACTA2, ADGRA2, ADM2, AKAP9, ANKRD12, ANKRD26, ANKRD30B, ANKRD36, ANKRD36C, APC, APOBEC3C, ARAP2, AREG, ARHGAP11A, ARHGAP5, ARHGEF10, ASPM, ASRGL1, ATAD5, ATM, ATRX, BAZ2B, BBOF1, BCLAF1, BDKRB2, BDP1, BLTP1, BRCA2, BTBD8, BTG2, C5, CASP8AP2, CCDC112, CCDC150, CCDC18, CCDC69, CCDC82, CCDC88A, CCN5, CCNE2, CCNL1, CCNT2, CD82, CDC42BPG, CEACAM1, CEBPZ, CENPC, CENPE, CENPF, CEP112, CEP152, CEP162, CEP290, CEP83, CHD1, CHIC1, CHML, CIP2A, CLCA2, CMBL, CNIH2, CNTRL, CPAP, CPVL, CRYBG3, CTNNBIP1, CUL5, CWC22, CXCL8, CYFIP2, CYGB, DCPH1, DDIT4, DGKE, DGKH, DHRS2, DIO2, DLGAP5, DLK2, DNAJB14, DNHD1, DNTTIP2, DRAXIN, DST, DUSP23, DYNC2H1, DZIP3, ECT2, EEA1, EFCAB7, EFNB1, EIF5B, ELAPOR1, EPGN, EREG, ESCO1, ESF1, ETV7, FAM111B, FANCB, FANCM, FAP, FAR1, FDXR, FGF5, FSBP, FSD1L, G2E3, GABBR1, GAL3ST4, GCC2, GDF15, GEN1, GNRH1, GOLGA4, GOLGA6L9, GOLGA8A, GOLGA8B, GOLGB1, GPCPD1, GREB1, GSDMB, HES6, HIVEP1, HMCN2, HMGA2, HMGN5, HMMR, HSD3B7, ICA1L, IFNE, IFT74, IFT80, IGFN1, INPP5D, INSYN1, INSYN2A, INTS6L, IP6K3, ISG15, JMJD1C, KANTR, KIAA1614, KIF14, KIF16B, KIF18A, KIF20B, KLF12, KLHL28, KNL1, KRR1, KRT34, KTN1, L3MBTL1, LAMP3, LARP7, LCORL, LFNG, LHFPL5, LIG4, LRRC40, LRRCC1, LTN1, LYNX1, LYPD1, MAGI2, MAST4, MATR3, MCIDAS, MCOLN3, METTL27, MICU3, MIPOL1, MIS18BP1, MNS1, MPHOSPH10, MSH5, MTX3, MYSM1, N4BP2, N4BP2L2, NAV3, NBEAL1, NDUFS7, NEB, NECTIN4, NEDD4, NEGR1, NEK7, NEMF, NEXN, NKTR, NLRP10, NLRX1, NOTCH3, NPAT, NPHP3, NPIPB4, NPIPB5, NTN1, NTPCR, OASL, ODF2L, ODR4, OTUD6B, PABPC1L, PADI2, PADI3, PADI4, PAMR1, PARD6G, PEX39, PHIP, PHLDA3, PIBF1, PIK3C2A, PIK3CA, PLAAT4, PNISR, POLL, POLR3G, PPIG, PPIP5K2, PRODH, PRPF39, PTPRQ, PTPRU, PWWP2B, PYROXD1, RAD50, RANBP2, RASA2, RASSF8, RCN3, RECQL, RESF1, REV3L, RICTOR, RIF1, RNPC3, RO60, ROCK1, RPAP3, RPGR, RPL36A, RPS6KA6, RSF1, RSKR, RUFY2, SACS, SAMD9, SAMD9L, SCML1, SCN9A, SEMA3D, SENP7, SEPTIN4, SERPINB5, SERPINB7, SESN2, SETX, SGO2, SH3YL1, SKIL, SLC10A7, SLC16A7, SLC25A27, SLC37A2, SLC47A1, SLC52A1, SLC7A11, SLK, SMC2, SMC4, SMC5, SMC6, SMOC1, SNAI1, SPON1, SPRY4, SPTB, SRGAP3, SRPX, STAG2, STARD4, STK38L, STRADA, SULF2, SYDE2, SYNE2, TENT5C, TMEM52, TMEM79, TMTC3, TNFRSF14, TNFSF10, TP53I3, TPR, TREM2, TRIM23, TRIML2, TTC14, TTC21B, TTLL7, TXNIP, U2AF1, U2SURP, UACA, UFL1, UGT3A2, UNC13A, USP53, VGLL3, VPS13A, WASHC4, WDR25, WDR27, ZBTB20, ZBTB41, ZC2HC1A, ZDBF2, ZDHHC17, ZDHHC21, ZFC3H1, ZFP69B, ZFYVE16, ZGRF1, ZNF136, ZNF141, ZNF224, ZNF254, ZNF267, ZNF268, ZNF283, ZNF292, ZNF300, ZNF385A, ZNF440, ZNF441, ZNF483, ZNF488, ZNF518A, ZNF519, ZNF525, ZNF569, ZNF581, ZNF615, ZNF644, ZNF675, ZNF678, ZNF680, ZNF681, ZNF699, ZNF701, ZNF708, ZNF714, ZNF804A, ZNF83, ZNF91, ZNF92, ZNF93, ZSWIM3

Column: mmc1.xlsx-Table_S43-Unnamed_1
Genes (363): ACTA2, ADGRA2, ADM2, AKAP9, ANKRD12, ANKRD26, ANKRD30B, ANKRD36, ANKRD36C, APC, APOBEC3C, ARAP2, AREG, ARHGAP11A, ARHGAP5, ARHGEF10, ASPM, ASRGL1, ATAD5, ATM, ATRX, BAZ2B, BBOF1, BCLAF1, BDKRB2, BDP1, BLTP1, BRCA2, BTBD8, BTG2, C5, CASP8AP2, CCDC112, CCDC150, CCDC18, CCDC69, CCDC82, CCDC88A, CCN5, CCNE2, CCNL1, CCNT2, CD82, CDC42BPG, CEACAM1, CEBPZ, CENPC, CENPE, CENPF, CEP112, CEP152, CEP162, CEP290, CEP83, CHD1, CHIC1, CHML, CIP2A, CLCA2, CMBL, CNIH2, CNTRL, CPAP, CPVL, CRYBG3, CTNNBIP1, CUL5, CWC22, CXCL8, CYFIP2, CYGB, DCPH1, DDIT4, DGKE, DGKH, DHRS2, DIO2, DLGAP5, DLK2, DNAJB14, DNHD1, DNTTIP2, DRAXIN, DST, DUSP23, DYNC2H1, DZIP3, ECT2, EEA1, EFCAB7, EFNB1, EIF5B, ELAPOR1, EPGN, EREG, ESCO1, ESF1, ETV7, FAM111B, FANCB, FANCM, FAP, FAR1, FDXR, FGF5, FSBP, FSD1L, G2E3, GABBR1, GAL3ST4, GCC2, GDF15, GEN1, GNRH1, GOLGA4, GOLGA6L9, GOLGA8A, GOLGA8B, GOLGB1, GPCPD1, GREB1, GSDMB, HES6, HIVEP1, HMCN2, HMGA2, HMGN5, HMMR, HSD3B7, ICA1L, IFNE, IFT74, IFT80, IGFN1, INPP5D, INSYN1, INSYN2A, INTS6L, IP6K3, ISG15, JMJD1C, KANTR, KIAA1614, KIF14, KIF16B, KIF18A, KIF20B, KLF12, KLHL28, KNL1, KRR1, KRT34, KTN1, L3MBTL1, LAMP3, LARP7, LCORL, LFNG, LHFPL5, LIG4, LRRC40, LRRCC1, LTN1, LYNX1, LYPD1, MAGI2, MAST4, MATR3, MCIDAS, MCOLN3, METTL27, MICU3, MIPOL1, MIS18BP1, MNS1, MPHOSPH10, MSH5, MTX3, MYSM1, N4BP2, N4BP2L2, NAV3, NBEAL1, NDUFS7, NEB, NECTIN4, NEDD4, NEGR1, NEK7, NEMF, NEXN, NKTR, NLRP10, NLRX1, NOTCH3, NPAT, NPHP3, NPIPB4, NPIPB5, NTN1, NTPCR, OASL, ODF2L, ODR4, OTUD6B, PABPC1L, PADI2, PADI3, PADI4, PAMR1, PARD6G, PEX39, PHIP, PHLDA3, PIBF1, PIK3C2A, PIK3CA, PLAAT4, PNISR, POLL, POLR3G, PPIG, PPIP5K2, PRODH, PRPF39, PTPRQ, PTPRU, PWWP2B, PYROXD1, RAD50, RANBP2, RASA2, RASSF8, RCN3, RECQL, RESF1, REV3L, RICTOR, RIF1, RNPC3, RO60, ROCK1, RPAP3, RPGR, RPL36A, RPS6KA6, RSF1, RSKR, RUFY2, SACS, SAMD9, SAMD9L, SCML1, SCN9A, SEMA3D, SENP7, SEPTIN4, SERPINB5, SERPINB7, SESN2, SETX, SGO2, SH3YL1, SKIL, SLC10A7, SLC16A7, SLC25A27, SLC37A2, SLC47A1, SLC52A1, SLC7A11, SLK, SMC2, SMC4, SMC5, SMC6, SMOC1, SNAI1, SPON1, SPRY4, SPTB, SRGAP3, SRPX, STAG2, STARD4, STK38L, STRADA, SULF2, SYDE2, SYNE2, TENT5C, TMEM52, TMEM79, TMTC3, TNFRSF14, TNFSF10, TP53I3, TPR, TREM2, TRIM23, TRIML2, TTC14, TTC21B, TTLL7, TXNIP, U2AF1, U2SURP, UACA, UFL1, UGT3A2, UNC13A, USP53, VGLL3, VPS13A, WASHC4, WDR25, WDR27, ZBTB20, ZBTB41, ZC2HC1A, ZDBF2, ZDHHC17, ZDHHC21, ZFC3H1, ZFP69B, ZFYVE16, ZGRF1, ZNF117, ZNF136, ZNF141, ZNF224, ZNF254, ZNF267, ZNF268, ZNF283, ZNF292, ZNF300, ZNF385A, ZNF440, ZNF441, ZNF483, ZNF488, ZNF518A, ZNF519, ZNF525, ZNF569, ZNF581, ZNF615, ZNF644, ZNF675, ZNF678, ZNF680, ZNF681, ZNF699, ZNF701, ZNF708, ZNF714, ZNF804A, ZNF83, ZNF91, ZNF92, ZNF93, ZSWIM3

Column: mmc1.xlsx-Table_S45-Unnamed_6
Genes (704): AARS2, AATF, ABCA3, ABCA9, ABHD6, ABR, ACOXL, ACSL3, ACSS1, ADAMTS6, ADAMTS8, ADCY5, ADD2, ADGRG6, ADGRL2, ADTRP, AGAP1, AGAP3, AGPS, AGTRAP, AHRR, AIFM3, AKT3, ALDH1L2, ALDH2, ALG14, ANGPTL2, ANK1, ANKRD23, ANKRD62, ANO1, ANO3, AP1S1, AP2A2, AP3D1, APCDD1L, APOBEC3A, APOL1, APOL2, APP, ARB2A, ARGLU1, ARHGAP10, ARHGAP21, ARHGAP32, ARHGAP35, ARHGAP8, ARHGEF2, ARHGEF37, ARMC12, ARMH1, ARMH4, ASB2, ATAD3A, ATF7IP, ATP11A, ATP1B3, ATP6V1B2, ATP7A, ATP8B1, AXIN2, AZU1, BAHCC1, BAIAP2L2, BBS1, BCHE, BCL9L, BIVM, BMP8A, BPIFA2, BRAF, BRF2, BRSK2, BRWD3, BSCL2, BSPH1, C10orf90, C1QTNF1, C1R, CACNA1C, CACNA1E, CACNA1I, CACNB1, CACNG5, CACNG7, CACTIN, CALCB, CASP2, CAST, CBR4, CBY2, CCDC136, CCDC71L, CCM2L, CCN4, CCZ1, CCZ1B, CDC7, CDH22, CDH8, CDIN1, CDK11B, CDK6, CDKL1, CDKN3, CELA2B, CERS4, CFAP46, CFAP92, CHAMP1, CHEK2, CHMP3, CHRM2, CHRM3, CHRNA1, CHST3, CLDN3, CLEC16A, CLEC7A, CLPS, CNN2, CNOT4, CNOT6, COL22A1, COL23A1, COL6A6, COL9A3, COLGALT2, COQ3, CORO1A, CPED1, CPNE1, CPNE7, CPT1A, CRADD, CRAT, CRB2, CREB3L2, CROCC2, CRYBG1, CSNK1D, CST9, CTIF, CTNNA1, CTNNBIP1, CTNNBL1, CTSO, CTU2, CUBN, CUX1, CWC22, CYTH3, DAD1, DBNDD1, DCDC2C, DHX36, DLGAP4, DMXL2, DNAH14, DNAI1, DNAJB13, DNAJB4, DNM1, DNM2, DNTTIP2, DPP6, DPY19L2, DPYD, DSEL, DYNC1I1, DYNC2H1, E2F1, EBF3, EBNA1BP2, ECE1, ECHDC1, ECPAS, EDC4, EDIL3, EEF1A2, EFHC1, EIF1AY, EIF2S3, EIF3E, EIF4EBP2, EIF4ENIF1, EIPR1, EMB, EMC2, ENTREP1, EPHA5, EPS8, ERBB4, ERICH5, ERLEC1, ESD, ESRRB, ESYT2, ETFBKMT, ETS1, ETV1, ETV4, EVA1C, EXD3, EXOSC9, EXT1, F13A1, FAAH, FAM107B, FAM153A, FAM90A20, FANCC, FAP, FAT1, FBXO33, FCGBP, FGD3, FGD4, FGF1, FH, FHIT, FLCN, FMN1, FMN2, FNBP1, FNDC1, FOXA1, FOXA2, FOXN1, FOXP4, FRMD4B, FSTL4, FUBP3, FXR1, GAK, GAL, GAS2, GATB, GCKR, GDA, GGACT, GIT1, GLCE, GLI4, GLIS1, GLIS3, GLS, GMEB2, GNA14, GNA15, GNPDA2, GOLGA6A, GOLGA6B, GPR35, GRB14, GRIA4, GRIFIN, GRM2, GTF3C1, GTSF1L, GUCY1A1, GUCY2D, H1-1, H4C2, HCFC2, HCN1, HID1, HIVEP2, HJV, HLA-DPB1, HMCN2, HMHB1, HPCA, HPCAL1, HTRA2, IARS1, IARS2, ICAM2, IFNLR1, IFT122, IGF2BP2, IGSF5, IHO1, IKZF2, IL10RB, IL11, IL26, IMMP2L, INSC, INSR, IPO8, IQCF3, IRAK1BP1, ITGB4, ITGB7, ITGBL1, JAKMIP3, JMJD1C, JPH3, KANK1, KATNIP, KCNH1, KCNH3, KCNH6, KCNN2, KCNQ1, KCNQ3, KCNT1, KIF11, KIF13A, KLF13, KLHL35, KLRF2, KNDC1, KPTN, KRT14, KRT39, KRTAP11-1, L3HYPDH, L3MBTL3, LAIR1, LAMB1, LAMC3, LARP1B, LEFTY1, LEMD2, LGALS8, LHCGR, LILRA2, LILRB3, LMNB2, LRCH3, LRFN5, LRMDA, LRP5, LRRC28, LRRC37A2, LRRC8D, LRRFIP2, LRRK1, LSM12, LUZP2, LY6D, LYN, MAD1L1, MAGEA1, MAGEL2, MAML2, MAP2, MAP2K6, MAP3K20, MAP3K4, MAPK13, MAPK14, MAPK8IP3, MARK4, MARS2, MATK, MATN1, MB, MBD3L4, MBNL1, MCC, MCMBP, MDGA1, MECOM, MED24, MED30, MEIS1, MFAP1, MFAP3L, MGLL, MICALL2, MID2, MIDEAS, MIOX, MMADHC, MMUT, MND1, MON2, MORN1, MRPL13, MRPL21, MRPL36, MSRB1, MT1G, MTMR8, MTNR1B, MUC12, MUC2, MYEOV, MYH9, MYO16, MYO18A, MYOM3, MYOZ2, NAA30, NABP1, NACAD, NAGA, NAT10, NAV3, NBAS, NBPF12, NCAN, NCKAP5L, NCOA3, NDUFAF4, NDUFB1, NET1, NFILZ, NFIX, NGFR, NIBAN1, NINL, NMRK2, NOCT, NODAL, NOL8, NPBWR2, NPIPB12, NPM2, NPRL3, NRG4, NSF, NSMCE2, NSUN3, NSUN6, NTRK3, NUCB2, NUP85, NXN, OGFRL1, OLFML3, OR2W3, OSBPL7, OSR1, OSTN, OTOF, OXCT1, OXSM, PAPSS1, PARP14, PARP16, PARVB, PBDC1, PCDH7, PDE4A, PDGFB, PDGFC, PDK2, PECAM1, PGRMC1, PI16, PIF1, PIK3CA, PITPNM2, PKP3, PLA2G2C, PLA2G4D, PLA2G6, PLAT, PLCB2, PLCB4, PLCD1, PLCD3, PLD3, PLEKHA7, PLK2, PLOD1, PLOD2, PLPP2, PLPPR2, PLXND1, PNISR, PNPLA1, PNPLA7, PPA1, PPIP5K2, PPP1R12C, PPP1R16A, PPP2R2C, PPP6R2, PRCD, PRDM16, PRDM5, PRDM6, PRDM9, PRDX2, PRKCE, PROX2, PRR20G, PRTN3, PTP4A1, PTPRE, PUDP, PUM1, PVR, QTGAL, R3HDML, RAB26, RAB30, RAB40C, RAC1, RAD18, RADIL, RAE1, RALGPS1, RAMP2, RARA, RASA3, RASA4, RASGEF1C, RASGRP2, RASSF10, RASSF5, RBFOX3, RBM41, RBMS1, RBMS3, RETN, RFX2, RGS9, RIIAD1, RIPK2, RNF213, RNPC3, ROBO2, RP1, RPA1, RPH3AL, RPRD1A, RPS4X, RSPH10B2, RXRA, RYBP, RYR2, S100A2, SAMTOR, SBF1, SC5D, SCHIP1, SCN1B, SDK1, SEC31A, SELENOV, SEMA3A, SEPHS2, SEPTIN4, SERPINB5, SGMS2, SH3BP4, SHANK2, SHD, SIGLEC10, SIGLEC11, SIK2, SKIDA1, SLC12A4, SLC18B1, SLC22A23, SLC25A37, SLC29A1, SLC2A12, SLC31A1, SLC35B1, SLC38A2, SLC39A14, SLC43A3, SLC4A1, SLC52A1, SLC52A3, SLC5A1, SLC7A1, SLC7A10, SLC7A11, SLC7A5, SLC8A2, SLC8A3, SLC9A3, SLIT3, SLU7, SLX9, SMARCD2, SMARCD3, SMC4, SMN1, SMOC2, SNAI2, SNTN, SNX16, SORBS2, SOX10, SP3, SPAG16, SPATA12, SPATA31A1, SPCS3, SPDL1, SPEG, SPHK1, SPINK4, SPINT1, SPNS3, SPOCK1, SPON2, SPPL2B, SRPX2, SSBP4, SSU72, ST3GAL1, ST8SIA1, STARD10, STARD3NL, STARD8, STAT3, STEAP1B, STIM2, STK32C, STXBP1, SUSD1, SV2C, SYNE1, SYNJ2, TAF11L2, TAF4, TAFA5, TATDN1, TBATA, TBC1D3C, TBC1D3H, TBCD, TEKT4, TENM3, TENM4, TENT4A, TES, THOC2, THRB, TIA1, TMC6, TMC7, TMEM120B, TMEM139, TMEM184B, TMIE, TNIK, TNNC2, TNNT3, TPRX2, TPSB2, TRAK1, TRAPPC9, TRIM28, TRIM55, TRPV4, TSEN2, TSNARE1, TSPAN2, TSPAN7, TSPAN9, TTLL10, TTLL9, TTPAL, TYW1, UBASH3B, UBE2B, UBXN1, UBXN7, UHMK1, UPF3A, USP40, USP49, UST, UTRN, UTS2B, VAT1, VMP1, VPS16, VSIG10, VSTM5, VWDE, WASL, WDFY1, WDFY4, WDR24, WDR26, WDR70, WDR75, WWTR1, XKR7, XRCC5, XRCC6, ZBTB16, ZC3H11D, ZDHHC7, ZHX2, ZMAT3, ZNF124, ZNF16, ZNF462, ZNF467, ZNF771, ZNF831
